Paper: PMC12396347
Source: Rummagene, which extracts columns of genes from supplementary tables. Genes are given as human symbols even where the study used another organism, and not in the table's order.

Column: v1.xml-Table_2-Gene
Genes (10): C1orf50, C2CD5, FAM3C, FOSB, GRIN3A, ME3, NOTCH1, P3H1, PSMB7, VPS35L
